Source: Rummagene, which extracts columns of genes from supplementary tables. Genes are given as human symbols even where the study used another organism, and not in the table's order.

Genes (548): LPIN3, RNF217, COX11, MTSS2, CD40, SMOC2, SLIT3, TRIM7, MYO10, SVIL, SIX1, STEAP3, ZNF883, TFEB, PTX3, MDK, GLIPR2, SEMA3B, CYB5D1, HGF, ZNF235, MMRN2, SQLE, PI16, WASF3, RTN4RL2, ZNF662, CD44, DENND2A, FLI1, BTN3A3, BMPER, SMARCD2, EVA1C, JADE1, TSC22D3, EHBP1L1, CLEC14A, CDC42EP3, RHOB, GPD1L, STX3, MX1, MT1X, SYT11, ITGA5, KICS2, BNC1, LIF, PGGHG, SPARC, ALDH1A3, LIMCH1, COL27A1, DCBLD2, KCNE3, AHNAK2, APCDD1L, LIG1, NFIL3, ITM2B, SCARA3, NTN4, PALM, SYNM, OXTR, S100A10, CHST7, OLFM1, MT-ATP6, THSD4, SPART, DDR1, GEM, CERS4, NEGR1, SOX13, TMT1A, SLC16A5, CARD10, MYL9, BRME1, ECM2, LPAR1, HLA-C, CHST15, ATOH8, MAP3K5, IRS2, PLIN4, ADIRF, GPC3, IPO5, MAP4K3, RAB40A, VEGFA, SLC37A1, GFRA1, CCDC69, HSF4, DSN1, NT5E, NRCAM, IL17RC, CAMK1D, MREG, LAMA4, PTH1R, DPF3, LMOD1, RDH5, RASGRP3, ADRA2A, KCNQ5, IL4I1, MELTF, TIGD2, OPRL1, SLC2A1, SAPCD2, SH2D4A, KIAA1549L, MAP3K7CL, ADAMTS4, LSAMP, PTPRF, NEFL, PRDM1, LURAP1L, CYP26B1, MECOM, RASL11A, SLIT2, NAALADL2, FRZB, FAM167B, KCNN4, ZFP36, DCHS1, EPHB4, LGR4, MTR, RFX2, CIITA, COL4A1, TRAF1, SPRY1, WNK4, LPAR2, TRABD2A, MAPT, PPP1R14C, NKX3-1, CD74, OFD1, ALDH1B1, CYP19A1, PCDHGA8, IL7, CRABP2, APLP2, BEAN1, ITGA8, NABP1, RNF112, RCSD1, DNAJB4, CPZ, CXXC5, DUSP16, PGM2L1, TMEM200A, HOXC11, NRP2, MRAS, PPP1R14A, CNEP1R1, CTSF, DUSP10, SYNPO, TENM4, DTL, SHROOM3, TTYH3, PRICKLE2, RETREG1, COL8A1, PLEKHG1, PILRA, FHDC1, GALNT17, MIOS, GATA6, MMP2, ACKR4, ZNF215, TRAK1, RFX8, DHCR24, MMP19, PODNL1, RASSF4, CYTH3, POLR1G, SLC7A14, IL17RD, TTPAL, TANC1, EPHA2, FBN2, PER2, SVEP1, RHOBTB1, SLC29A1, ARHGEF17, KCNG1, GPR162, PACSIN3, SALL2, TXNRD1, SHB, PGAP2, ECM1, CLU, ESYT3, SOCS2, BCL2L2, PRNP, GPER1, SH2D3A, ABCC3, NIPAL2, FAM50B, ELFN2, PCSK7, TSPAN18, TASP1, ASPA, ROR2, IGF2BP3, ZNF445, TNS3, MAP2, BAZ1A, LMCD1, GRIA1, CAVIN2, SLC22A23, SYT15, PLEKHG2, CHST1, ZNF521, SPON2, GRAMD2B, SLC2A10, RNF144B, CALCOCO2, STEAP4, ZBTB46, SESN2, COL15A1, RHOJ, ADGRG1, FAM110A, COL9A2, FMO5, ESM1, TRPS1, FIBIN, BBC3, GLUL, SDCCAG8, PHGDH, LRATD1, DSE, TNFRSF8, LSP1, ADGRB2, NCALD, MISO1, CHST2, MLPH, DPP7, B4GAT1, PLAT, MEGF6, PTBP3, PDPN, SPEG, B3GALT4, TMEM63A, WNT2, KLF3, TAGLN, PUS1, GALNT10, DRAM1, TENM2, COLEC12, ALPK2, CMKLR2, SLC6A15, ANKRD34A, PAPLN, CLDN11, CORO6, ANKRD24, PRDM16, PALM2AKAP2, PRKCH, MDGA1, DUSP6, MYCBP2, PLCL1, SYNE2, PLAUR, MAFF, MGST2, CIT, YPEL2, SOD2, NUAK2, TRAF3IP2, CYP20A1, KCNS3, GAS6, VCAM1, KIF20A, PIP4K2C, ETS1, CH25H, ZDHHC14, URB1, DEPTOR, BIN1, FXYD5, ADAMTSL4, NHS, NT5DC3, AK9, INA, TRIOBP, SYNPO2, GJA1, TP53I3, THRB, CNIH3, IGFBP5, AURKA, LRP3, HS6ST1, PPL, ZFP36L2, TSPAN11, TNFRSF11B, LYPD1, NUDT14, ZC3H12A, GPR68, PCNX2, BCL2, PSME3, GCNT1, FOXO3B, DLGAP5, MAP1A, S1PR3, GALNT16, FKBP5, SYT12, GPRIN1, MORF4L2, PPFIBP2, MT-ND6, KRT34, STC2, TVP23C, SAT1, CCN3, FOXO1, BAALC, NANOS1, HIVEP2, COL5A2, PRR15, FBXL22, GPNMB, PREX1, NPHP3, COL6A2, RGCC, GALNT12, CD68, PDGFD, MYLK, MYCL, ATP10A, CRMP1, ARHGAP22, ACSL1, SLC9A7, MAFB, KLF4, P4HA3, TENT5A, LRFN5, RNF157, CPM, CPXM1, ACTN1, MAGI1, FRAS1, ARNT2, CDKN2D, ANKRD29, F3, C14orf132, COL4A2, FZD7, ABI3BP, HR, PHLDB1, NOG, ADAMTS2, TNXB, ABHD8, TRIL, HNMT, CTDSPL, ST8SIA4, PHLPP1, ENDOD1, VWCE, ACE, NID2, GLS, NUDT4B, ITPR3, DHFR, RASSF2, GPC6, SDC1, MGP, FGF18, HTATIP2, HMGA1, ITGA3, PAPPA2, MFGE8, MSRB1, LACTB, ZNF470, E2F2, ARSI, ABL1, DUSP5, TSLP, RAB6B, FBXO32, ADAMTSL1, HPS5, MYD88, PPP1R3G, FADS2, SLC52A2, ADARB1, CCNL1, NLGN2, DLG3, ARHGAP20, ITPR2, EPSTI1, PLCB1, FIBCD1, KLHL25, CA12, CEP70, CBX1, EPHB3, ADRA2C, SSPN, PGF, SLC16A3, SLC44A1, SLC39A8, SAMD3, ZNF106, TFPI2, THBS2, CCNB1, PRKCZ, LIMD2, ASPHD2, TBX3, NHERF1, HIVEP3, PRSS23, LGI2, BSN, MOXD1, FSTL3, OPN3, TOR4A, VIT, KCNE4, HUNK, TMEM119, TMEM132B, FOXN3, ZC3H11A, LRRC17, FOSB, AFAP1L1, LRFN1, HAND2, KCNK6, DPYSL3, NTNG1, AK1, ARMC8, WNT9A, PLEKHA4, NR2F1, TACSTD2, DOP1B, COL18A1, NTN1, MASP1, KLHL26, PTPRG, RHBDL1, TEX2, FAM20A, CCN5, GALNT1, RAPH1, DIO2, OAF, ARRB1, SIGLEC15, ITPKC, CEND1, HOXC12, BCR, GOSR2, RUNX2, CLIC6, PEAK1
Column: 13287_2021_2508_MOESM6_ESM.xlsx-Sheet1-Gene
Caption: in Table 2, and the full list of DMEGs was shown in Supplementary Table **S4**  Additional file 6: Table S4. Full list of DMEG (uhASCs vs dhASCs)

Genes (18): TMEM132B, SHB, MAP2, LSP1, OXTR, COLEC12, FOXO1, NRCAM, ADARB1, NOG, FBXO32, FRZB, GALNT16, CD74, RCSD1, DIO2, CNIH3, SLC7A14
Column: 13287_2021_Article_2508.nxml--Gene
Caption: figure out the DEGs. By the standard of p-value < 0.05 and fc ≥ **2**  The top 20 differently expressed genes containing differently methylated peaks (uhASCs/dhASCs)COLEC12FOXO1LSP1NRCAMFBXO32POM121L9PSLC7A14NOGCNIH3FRZBTMEM132BMAP2SHBGALNT16AP002956RCSD1DIO2OXTRADARB1CD74

Genes (1916): LDB2, GLS, PLTP, FOLR3, PRSS23, SLC1A2, HSF4, RDH5, ADORA1, PCSK6, TRIM14, FMOD, DUSP6, RGCC, SERPINB7, CORO1A, COX7A1, RTL10, SLC44A1, RHOBTB3, GREB1L, URB1, PCOLCE, NRK, MSRB1, PIK3C2A, YPEL4, LTBP4, MAFB, STK32B, NPAS1, GFRA1, SESN3, PAMR1, PLIN4, RARRES2, THRB, POU2F2, ITGA5, KRT14, MLXIPL, ATXN7L2, TEX2, ZNF235, DAPK1, CNKSR3, CPLX1, NRCAM, KIAA1549L, OPRL1, STX3, GPRIN1, DNAJC6, ABCA9, A2M, CRPPA, NXN, CES4A, ADGRB2, COL18A1, EXD2, TMEM45A, CYP20A1, HVCN1, RAB3B, ADAMTSL3, E2F7, SLC17A9, VWF, CXXC5, MNS1, SHROOM4, DIRAS3, CEND1, CLEC14A, CAMK2N2, HIF3A, NHSL3, BMP4, INHBB, ZEB1, RNF208, IGFBP6, ANGPTL2, F2R, SLC8A1, COL24A1, COL8A2, BDKRB2, TRAF1, TMEM164, NPHP3, CADM3, IL17RE, RAB40A, CCNL1, ENPP2, ESCO2, SLC26A6, MYH11, PARD3B, PLAUR, RAB11FIP2, CYP27A1, GCHFR, ENG, ARNT2, SMIM10, CNIH3, BMP2, KCNQ5, IRAK3, ABCC3, PLCL1, ABLIM2, LRIG1, SHB, MDK, MMP3, ZNF436, LSP1, HLA-C, TRABD2A, RHBDF2, GRAMD2B, GK5, RAB6B, DDAH1, NKX3-1, HAND2, PGM5, RBPJ, PLEKHA8, LRRC2, HSPA2, SLC25A4, IL32, SAXO1, ZBTB16, PROB1, CCDC69, MAOA, SYDE2, KCNJ8, DCBLD1, LAMA2, ATOH8, SPRY1, HOXC13, FCRLB, CLDN23, ESPNL, PPP1R3G, ENOX1, CTDSPL, PCSK9, TLR3, ARC, ZFP36L2, SLC7A14, CAMK4, ABI3BP, NAP1L5, IL13RA2, RPGR, GJB2, MAFF, ACKR4, CLU, DCAF12L2, DRP2, SLAMF8, NT5E, PCDHGC3, MALL, PTBP3, ZNF880, COL27A1, PLA2G4A, IGF2BP3, TPM1, SMURF2, TTYH2, PIANP, DUSP23, NR1D1, DENND2D, NGEF, OXTR, GJA1, SPIRE2, PRKCZ, CIDEB, TMOD1, SRGAP3, ADRA2A, SYT15, INMT, BNC1, ZNF423, TG, CRMP1, CERS4, PRCD, SLC7A6, NOS3, GADD45B, ADA2, ZNF106, RARRES1, PCDHGC5, SCN1B, RNF144B, PGPEP1, CTSF, HCFC1R1, CDC42EP3, PRR15, DRC3, CCNE2, GFPT2, HOXC12, DUSP2, COL5A2, COLQ, EFNB3, PDE3A, TASP1, MAOB, THBD, ZNF699, KRT7, ADH1C, SCARF2, ACTN1, PIP4K2C, WDR76, LEPR, SLC40A1, SERTAD2, FAIM, RNF150, FXYD6, IL11, RGS9, MYCL, ZNF521, SEC14L2, TMEM132B, RAD54L, CFAP119, CSDC2, ACTL10, CORO2A, CHST15, SEC14L5, MAP2K6, LRFN5, GPR162, ZNF469, LPIN3, CAPN3, LAMA5, TOM1L1, COL11A1, SAMD10, NPIPB2, ZNF8, TRPC3, GJC2, LRP1B, CCN2, SLC22A17, CTSK, IL1R2, C10orf90, CHDH, PDPN, EDNRB, HMOX1, SMAD7, MECOM, LPAR2, SLC29A1, GCH1, CEP170, DUSP10, MYO10, LIMD2, PKIA, GLDN, HLA-DRB1, IGF1, ARHGEF26, GAS7, PKD1L2, MAMSTR, GINS2, PCDH12, FAIM2, RAP1GAP2, DTX4, NANOS1, CFHR1, KLF5, IFI16, PTPRN, CCN4, SPTBN4, RASSF4, NPR1, CCDC85A, STX1A, SLC16A3, ADGRG1, LMO3, DBP, IL1RN, CTSA, ASB9, PDGFRL, HLA-DPA1, ALDH1A3, SFR1, WNK4, COLEC12, ADAM11, ZNF215, SVIL, GALNT17, DEPTOR, SKP2, HELLS, ABCA5, KICS2, TTPAL, ST8SIA1, SOD3, PTK2B, AURKA, CD40, TIPE1, ZNF551, KLF11, CFB, LRRC73, SV2A, SMPDL3A, ARMC12, MYORG, BCL2, CAMKK1, RAPH1, PDLIM1, ABCA3, CORIN, CASS4, SMIM43, SERPINF2, TENT5B, STARD10, GRIN3B, HHIPL1, MAGEL2, PLAU, TEK, RASL11B, PPARGC1A, ATF5, ANKRD50, CDC20, CNEP1R1, MCF2L, FAT3, EDN1, FOXO3, MTSS1, NEK10, MAMDC2, CHD7, PCED1B, MYO15B, FBN2, SLX9, TNFRSF6B, PPL, MITF, IL17RC, LPXN, CCDC170, CILP2, YPEL2, TUT1, GOSR2, LRRN4CL, FBLN5, PLPP1, IQCK, SLC7A8, RGS4, SPRY4, SHTN1, NGFR, PSMA5, DHRS13, CACNG7, TMC7, NTAQ1, SIX1, SAMTOR, RFX8, SVEP1, DHCR24, BAZ1A, SPARCL1, IL7, PSD3, DPT, IL4R, CCDC126, TLR4, CLCA2, MAF, CNTNAP4, LACTB, FOXN3, KCNK3, MID2, ANKRD29, PRSS3, CHSY3, NKAPL, PRRT1, PLXDC1, RHBDL1, SAMHD1, ADARB1, STX1B, AOX1, ANKRD37, MISP3, COL17A1, FKBP1B, ENDOD1, CALCRL, MT-ND6, TSPAN11, OSGIN1, MFAP3L, RHOQ, GCNT1, CHN1, B3GALT2, HIVEP2, CLCN4, CLDN11, H2AJ, HMGA1, SYNJ2, SOD2, CPA4, PPP1R14A, KCNB1, HIP1R, PLXNA2, ZNF281, CD7, ABHD8, OFD1, ATP10D, RANBP3L, EBF2, CFD, INSYN2A, ERRFI1, MOB3B, CCN5, MASP1, BBC3, IFI30, SEMA3D, HES1, TMEM64, MACROD1, EYA2, SLC46A3, SEPTIN1, RIN3, ADGRF5, BCAS1, NHERF2, KIRREL3, TPBGL, KLHL25, BRIX1, MAPT, RNF217, RCAN2, COLGALT2, LIN7A, EPB41L4A, NLRP10, ZNF84, SLC19A2, NRROS, CTXN1, PIGT, CLSTN2, AASS, SEMA3A, C11orf52, CTSH, COMP, USP46, PLEKHG1, GSG1, CCDC74A, CYP7B1, BSN, PLEKHG5, MLPH, TIGD2, ESM1, BEAN1, TPM2, RTN4RL2, ELANE, COL14A1, TBXA2R, RGS20, RASSF2, DUSP1, ADAMTS4, CH25H, NKD1, TNNT3, PLPP2, DMKN, ADAM22, FZD5, FLRT2, THSD4, KIAA0825, MKX, FER1L6, SECTM1, ADHFE1, TAGLN, POLE2, TMEM86B, ZBTB46, TRPS1, MAP1A, CEP70, MYLK, PAWR, PLEKHG2, CFH, OSBP2, CYFIP2, CYP19A1, SAT1, AMIGO2, LRATD1, TMCC2, SPAG4, CRISPLD2, THBS1, IGF2, S100A4, GLI1, COL9A2, TMEM59L, HUNK, EEIG1, FMO1, ADAMTS9, TRAM1, NAALADL2, DLK2, ETNK2, MYH3, HHIP, DMAC2L, CHCHD7, STON1, IGDCC4, PUS1, SCUBE3, CERS1, AREG, VAMP7, RASL10B, VCAN, BCAM, C3orf80, SPART, ARHGDIB, TBXAS1, KLF17, MGARP, SIGLEC15, MATN3, PTPN22, NEFL, PRKAG2, MRAS, PCDHGA8, RHOB, NID1, ASF1B, CHAMP1, SERTAD4, RSPO3, ALCAM, SERPINB2, NOX4, LRRC17, KIT, ZNF69, RGS16, ARHGEF3, CYP11A1, ADAMTS16, MRGPRF, LGR4, MPP4, ITPR1, ABLIM3, PACSIN3, TCEAL3, FAM171A2, CYB5A, UGP2, ECM2, FAM131B, SYT7, ARHGAP28, NTNG1, IGSF10, BMPER, PSAP, P4HA1, CDCP1, GPC6, GALNT1, ADAMTS15, RASL12, GPD1L, DKK1, CDH13, DYNC1I1, ELFN1, CXCL12, PDLIM5, NCAM2, RALGDS, COL13A1, DAW1, STAP2, FAM171B, GPR4, COL8A1, SBSN, RANBP17, H2AC18, PGF, C11orf96, CD9, H1-2, IGSF3, FNBP1L, FAM111B, PTCH2, STXBP5, SPAAR, NACAD, TRAF5, OLFM2, FIBCD1, ABRACL, CCDC15, ZNF57, CLDN7, TAFA2, IL33R, RAB3A, KCNQ3, SCD, FRMD5, CHI3L1, SAMD3, NT5DC3, FAM50B, KIAA1755, TMT1A, HACD2, MAGI1, MAPRE3, VPS33B, KLF3, SYNPO, MYL9, SAPCD2, COL4A2, EFR3B, SUSD1, SLC37A1, MREG, KRT34, CCN1, ADAMTSL1, PEAK1, GADD45A, MAP4K3, ARMC8, SWAP70, DLGAP1, FMN1, IRAK2, DGAT2, NLGN2, RAB17, FXYD5, FCGRT, ACTG2, CXCL6, ADAMTS14, ITPR3, GATA6, RAMP1, NHERF1, PRG4, PTPDC1, VWCE, KIF20A, IKZF4, AOC3, AGMAT, INKA2, SERINC2, DPP7, MXRA5, ACTA2, ARHGAP22, ARL4C, MCTP1, SYNM, PRR5L, DNAJB4, KCNK6, SMKR1, SERPINA3, CREB5, RHOJ, CTSD, FZD7, KLF2, SH2D2A, PLD1, MT1M, INPP4B, ADGRG6, C1QTNF2, SLC6A15, ANXA10, FRZB, TMEM132A, MTARC2, PPAN-P2RY11, KLHDC7B, IGFBP3, MATN2, FADS2, ARID5A, MFSD2A, GRN, IL16, STK4, CADM4, ME1, PDGFD, FIBIN, GSTM5, SDCCAG8, PRXL2B, VASP, GCNT4, NIBAN1, HRCT1, ACSS1, HS3ST3B1, TSPAN15, TREH, EFHD1, PCGF5, PYGM, S1PR5, PIR, NCALD, C14orf132, HAPLN3, MTR, PIK3R1, DIO2, DCAF5, HLA-DRA, WNT9A, CCBE1, BDH1, NTN1, LGI2, GBP1, ANGPT1, MGP, DBNDD1, MMP16, TCEAL9, ACP7, DPP4, RIMS1, ASNS, GRIA3, FAM234B, MGST2, VAT1L, HECTD2, DSN1, CCNB1, CLTCL1, SHISAL1, IRAG1, GSTT2B, DHFR, TRIOBP, OLFML1, ADM2, LAMB3, TRAK1, GDF6, PKIG, UQCRC1, IL33, CIART, SYNPO2, SLC16A5, LOXL1, LAPTM4B, PPP1R14C, PHGDH, BCL2L2, MB21D2, CRCP, EMP3, CNN3, ACAP3, SEMA5A, GUCY1A2, ZNF445, DHCR7, GPC3, ADAMTS3, B3GNT5, SLC7A5, NABP1, SLC14A1, ST8SIA4, RASD1, GK, CENPQ, BNC2, LMOD1, TTC14, ATP6V0E2, NYAP1, FAM107A, KCNJ6, GALNT12, GAS2L3, HLA-A, FUCA1, MGAT5B, MYO1F, GABRE, PHLDA1, ADCY1, HACD1, DCHS1, MAP7D2, FSTL3, GMIP, KCNT2, PELI2, CSF1, RNF128, FXYD1, CRY2, PRR33, ADAM12, UPP1, FGF13, NEGR1, DLGAP5, MARS2, EVI2A, MFGE8, PCDHGB5, C1QTNF5, CSF1R, GPHRB, TMEM192, CTSL, HEXIM2, TRIB2, PIM1, GEM, AKR1C2, GAS6, KCNE4, ZNF320, SLC4A4, ARHGAP20, TRIM7, BHMT2, NEFM, PDK4, NOG, MYH15, NUAK1, NES, TNIP3, RAET1G, FBXO43, RFX2, PRR19, IGFBP7, ITGB2, ADTRP, GXYLT2, ELL2, FGF14, ARRDC2, PPFIA4, SH3PXD2A, SQLE, SPTLC3, ID2, PTPRG, CNN2, MT2A, GPAM, SRGN, GPM6B, STEAP4, CRACR2B, COXFA4L2, VGLL3, GLUL, MARCHF9, FLVCR2, PALLD, PTPRF, MYADM, NXPH4, MMP7, PISD, ATP1B1, NLGN1, ARHGEF4, TIMP4, COL4A4, ADAMTS6, WNT2, GPR39, GPRC5C, FAM81A, ARHGEF6, ANK2, CABYR, RTN1, ANO4, SLC35E4, GPRASP2, CPXM1, BMAL1, ECM1, SLIT2, DEPP1, SGCD, FAR2, MATR3, PECAM1, HSD11B1, VKORC1, HSPB2, TRAF3IP2, ANO7, NTSR1, CMPK2, HECW1, NUDT4B, MYD88, OPCML, HGF, H4C8, MBLAC1, FOXP1, RUNX2, C12orf56, SSC5D, ETV5, FMO4, DOK6, STK38L, MYOM1, TMEFF1, HLA-G, SLCO4A1, EPHB6, FAM47E-STBD1, SLC35D1, CYB5D1, HIVEP3, ARHGEF5, TGFB2, TSLP, SLC2A5, PIP5KL1, SHOX, RNF207, OLFM1, CNGA3, EFNB2, SRRM3, ABHD2, TPPP3, TBX3, PHLDB1, ANXA6, CCDC159, NHS, F3, ELFN2, SLC38A4, FAM20A, CHST7, AQP1, STAR, FKBP5, PLEKHG4, MYO16, C2, PDZD4, BANK1, JUN, ZNF365, IPO5, DTL, RPS6KA5, CITED2, GALNT18, PLEKHA4, RAB11FIP1, MTMR11, LYPD1, CDKN2D, NRP2, CFI, TNFRSF11B, LY96, PPFIA3, PHKA1, KCNN4, TPD52L1, METTL27, SMAD6, HTRA3, LIMS2, HYKK, RASGRP3, ADAMTSL4, LDLRAD3, APLP1, PILRA, ADCY4, IGFN1, MROH6, CCN3, TRPC6, ENPP1, COL4A1, CD55, HRH1, BAMBI, LEP, BIN1, PLCB1, FBLIM1, ZDHHC14, PCDH10, MRPS6, KALRN, HSPA4L, RASSF8, SCNN1A, RASL11A, SESN2, SYT11, SCARA5, ITGA1, CD68, ID3, ALOX15B, TP63, BAALC, HS6ST1, SLC9A7, SYNGR1, BCR, PTPRB, AZIN2, EGR3, TOR4A, APCDD1L, TIMP3, NEDD9, P4HA3, SLC43A2, ANGPTL1, CBR3, H2AC19, TP53INP2, GYPE, HOXC11, CFAP251, BTN3A3, ACOT4, GPNMB, CACNA1A, MYCBP2, ADAMTS1, SYNE2, RBMS3, PAFAH1B3, MTSS2, PGM2L1, CDC42EP2, DSE, SOX13, KIAA1671, NR1H3, ANKRD24, LAMA4, SLC52A2, CARD10, NTN4, SH3RF3, MYCBPAP, HSPA12B, ACE, TCF7, TNPO1, HMCN1, H2AC11, KCTD14, ADAMTS2, SEMA3B, SLC44A3, MT-ATP6, SUSD2, LHFPL2, H2BC12, LY6E, C1QTNF7, LIMCH1, CSRP2, CYTH3, CUBN, HENMT1, AGTR1, ADH1B, MSANTD3, MMP11, TLE2, MMP19, ADM, GDF1, TXNRD1, VIT, C1QL1, GPHRA, SEPTIN4, PTPN18, RELN, DES, TMEM204, TEF, BRSK1, ACSL5, STARD4, RGN, COL10A1, MT1E, FZD4, GAS1, SUGCT, SCN2A, GPER1, PIF1, DMC1, S1PR3, GREM2, BRME1, NINJ2, SNAI1, AXIN2, EHHADH, WNT5A, COL4A5, RHOBTB1, AGT, EEF1AKMT4, PODXL, TMEM220, PODNL1, COLEC11, ADPRHL1, NFIL3, NECTIN1, NALCN, SLITRK4, FOXO3B, DIRAS1, ACP3, ADGRE5, P2RY6, IGSF8, AK1, RTL9, SPINT2, TIMP1, LRFN1, TSHZ2, ASIC1, SEPTIN11, ARHGAP44, SLC35F5, CPPED1, COX11, EPHB3, STAC, SDC1, KCNG1, FAT4, EXOC6, EYA1, RCSD1, DENND2A, TMEM86A, TFPI2, RAB11FIP4, CHCHD10, RETREG1, CLIC3, IL36R, CLCN5, MAGED4B, ZSCAN9, TTYH3, MMP23B, STC1, MMRN2, CDH23, CBX2, RNF112, C1GALT1, DNM1, DRAM1, TET1, PRRG1, ZGRF1, TNFAIP6, TCEAL1, INHBA, GRIA1, FNDC1, PSAT1, TRIL, ABTB3, BPIFB4, SOCS2, CLGN, DDTL, ALPK2, AGRN, SEMA3C, FNDC5, NUDT16, FBXL22, GPAT3, SSX2IP, LARS2, CHST2, EGFL7, AEBP1, DNAH10, PTX3, PGGHG, EPHB4, ATP8A1, NOCT, LDHD, ABCC9, CHST1, ITSN1, RFX3, USP51, DDR1, FMO5, PTGIS, ARRDC4, B3GALT4, INSYN2B, MX1, PTPRO, RIN1, OAF, CDC7, GPR68, CIB2, HPD, JPH2, SLC39A8, RASA4, TENT5A, TOX, SPRED3, ASPHD2, EBF3, NFIA, RFC2, PCDH9, LARP6, CRABP2, NGF, FAP, IL17RD, IL27RA, LXN, JAK3, SERPINB9, B4GALNT4, ZNF704, REPS2, NR2F1, NKAIN1, CPM, KY, FMO3, TVP23C, FPR1, ADH1A, AFF3, STEAP3, B4GAT1, SLC22A23, MSANTD3-TMEFF1, GALM, RND2, KBTBD11, ADSS1, PLXDC2, CEBPA, PAPPA2, ANKRD34A, WASF3, RIPOR2, ITPR2, TRPC4, APOD, BACH2, ZNF33B, FGF16, CPZ, CNIH2, VEGFA, ZNF778, LIF, SORBS1, EXTL1, TXLNB, PRIM1, RAB39B, FADS3, FMNL1, LGALS3BP, DDIT4L, SMARCD3, TINAGL1, LARP4, SEMA6B, SORBS2, SPACA6, RAPGEF5, RCOR2, PNPLA3, ASPA, CD34, EHBP1L1, TNFSF9, KLF15, EGR2, PCNX2, CPT1C, TMEM144, MMP2, SORT1, EEPD1, SNED1, ZNF34, PHC2, FRAS1, BGN, INA, SELENOP, TRIM59, TENM2, PCDHGA11, KIF26B, LIG1, VCAM1, SCO2, VEGFB, FCMR, RAB27B, CD44, ACKR3, SH2D3A, SLC29A4, NOVA1, OAS1, FBXO32, ESYT3, TCEAL4, ITGA3, NEXN, NFXL1, ORAI3, NIPAL2, GIPC2, ZNF117, CLIC6, TEDC2, TNFSF10, ADRA2C, PANO1, ZNF662, LFNG, FHDC1, CIT, KCNS3, CDKL1, NCKAP5, RGS2, TMEM63A, NPTX1, THBS2, SHC3, NLGN3, SLIT3, DOP1B, SMARCD2, PREX1, ARRB1, CLDN4, E2F8, CRIM1, C22orf23, DUSP5, PSME3, CTTNBP2, TSPAN18, GBGT1, AJAP1, COL6A2, ALDH1B1, SH2D4A, BHLHE22, APBB2, MYO1B, FGF7, PTN, ACAN, SIDT2, MAP2, ISLR, RPS6KA2, FAM110A, DLG3, PLXNB3, SHLD1, CAVIN2, POLR1G, PLD6, MARCHF3, ZC3H12D, SYT12, SOX9, EXT1, NPTXR, CA12, CIITA, COPS8, CDO1, PCOLCE2, KYNU, PPP2R2C, SMOC2, CACNB2, TMEM200A, SSPN, EPSTI1, MAP3K5, NPHP1, PTHLH, FAM180B, CAMK1D, ZDHHC2, SPEG, WWC1, LPAR1, E2F1, HR, KCND2, ANKRD1, H2AC25, FLI1, MYBPH, IKZF2, HTATIP2, PLAT, PRKCH, CEBPD, TNFRSF8, MT-ND4L, CA11, COL12A1, SCARA3, TP53I3, NFKBIZ, MYPN, CCDC9B, PHEX, GALNT10, APCDD1, HPS5, KRT15, PALM2AKAP2, ZNF470, DMD, PLEKHA2, TMEM119, IGFBP2, FOSB, PGAP2, LRRC75A, MMP15, E2F2, UCP2, PRDM16, SETMAR, XDH, MDGA1, BMAL2, KCNK15, CCDC102B, TRNP1, NUDT14, GALNT16, CNN1, ARRB2, KCNE3, AK9, EOGT, SLC1A3, OPN3, BDKRB1, ANKFN1, EPB41, SCG2, KHK, FCHO1, ZNF468, ABL1, GSTT2, LRRC8B, ZNF883, AR, KCND3, OMD, MEST, ARVCF, ITGB3, ENO2, CITED4, TRH, DYNLT5, ADIRF, NTM, EPHA2, MELTF, PRICKLE2, H4C9, TOMM40L, FADS1, CHI3L2, TOX2, TENM4, TMT1B, MISO1, PCSK7, ACSL1, ELAPOR2, RMI2, TUBB3, SALL2, FN3K, CRLF1, CLEC3B, AMOT, PATJ, HNMT, SUSD3, PSIP1, APLP2, RCAN3, CD74, SP9, STUM, PLEKHG3, ITGA9, EGR1, MARCHF10, ETS1, SINHCAF, SSC4D, HOXC8, TANC1, TNXB, VLDLR, IL7R, TMEM176B, KRT19, SYNDIG1, DLG2, CCDC81, ROR2, FHL1, COL15A1, FGD4, CIC, SELENOI, ZC3H12C, PRUNE2, LRRTM1, PHLPP1, DNAJA4, ITGA8, DGCR6, FOXO1, MYEOV, STK17B, FERMT1, PDZK1, PTGES, TMEM35A, IL18R1, WRN, PRNP, TRIB3, TMEM178B, EPHB1, MIOS, FSD1, NAIP, NIM1K, RIMBP3C, BRCA2, CPXM2, DNAJC22, NRM, C5orf63, LRRTM2, NPR3, MT1X, NID2, LBH, MYO18A, LMO7, DAAM2, TMEM102, CORO6, TMTC1, FHOD3, DUSP16, CBX1, ENTPD7, ADAMTS8, ITM2B, ACTRT3, MOXD1, TUBB2A, SFRP4, SLC2A10, STMN3, CPEB1, FGF18, LPCAT2, NR1D2, CPNE7, KCNMA1, HSPB1, ZC3H12A, ATP7B, WNT7B, PKNOX2, MFSD2B, RSPO1, ITPKC, CGNL1, ENPP5, PPFIBP2, PARM1, AHNAK2, CMKLR2, ARHGAP29, CCIN, CELSR3, ARHGEF28, SLC25A23, ZBTB12, DSP, PALM, PTH1R, ANK1, ARSI, NPL, ZC3H11A, GDF10, SERPINE2, MAPK8IP1, MAMLD1, IFI44L, MAGEE1, ITPKA, TNS3, SIK1, C1orf115, COL6A6, NFATC2, PLCB4, TMEM150C, S100A10, CSMD2, CERS6, FOS, ACSF2, TIAM1, CLIC2, POLR1F, METRNL, RNF182, AFAP1L1, ERV3-1, STMN2, MTHFD2, LSAMP, SLC6A9, RGMB, CES1, ARHGEF17, COL9A3, WNT11, DPYSL3, LRP3, CALCOCO2, FGL2, IGFBP5, SHROOM3, SPON2, INAFM2, IL4I1, ITGA10, CSGALNACT1, HLA-DOA, PCYT2, ITGBL1, LYNX1, TMEFF2, ITGA2, ELOVL3, ADRA1D, RHPN2, GNB3, RASSF3, ALPL, TIPE3, GUCA1B, HSD17B8, ACSS3, SULF2, ROR1, PER3, HLA-B, GNB4, MAP3K7CL, DOK5, SYPL2, MMP9, PODN, CCDC68, ALDH1L2, BIRC3, N4BP3, ADGRL2, BMERB1, LURAP1L, CDC50B, DPF3, SLC6A17, ECHDC3, SPARC, KCNJ2, AOPEP, CYP26B1, C5AR2, SLA, GALNT9, MEGF6, SNX9, RGS7, ITGA4, NUAK2, IRS2, KLHL26, IGSF9B, CHAC1, SLC5A3, FNDC10, MEIS3, TSC22D3, ST6GAL1, PTCHD4, PAPLN, ETV1, SLFN12, PLA2G2A, CCDC74B, PI16, LOXL4, PRDM1, ATP10A, TAFA3, INHBE, HIPK2, KCND1, ZNF385B, L3MBTL3, TFEB, C1orf198, GLIPR2, SLC7A11, FAM227A, LYN, CMKLR1, LRRC49, STC2, ARHGAP27, AVPI1, G0S2, FAM167B, RASSF5, F2RL1, LMO4, TRAK2, ARHGAP31, CLMN, GGN, PRKD1, F2RL2, ICOSLG, HSD3B7, RBP4, HOXB8, COL7A1, PER2, FBXO44, WDSUB1, MORF4L2, FAM124A, LMCD1, TACSTD2, JADE1, PTPRH, SLC2A1, FGF1, CAMK2A, ZFP36, SH2D5, KLF4, DCBLD2, MMP1, ARMC2, EVA1C, RNF157, KIF17
Column: 13287_2021_2508_MOESM5_ESM.xlsx-Sheet1-Gene
Caption: Supplementary Figure S2b and the full list of DEGs was shown in Supplementary Table **S3**  Additional file 5: Table S3. Full list of DEGs (uhASCs vs dhASCs)

Paper: PMC8411547 (part 1 of 3)
